Paper: PMC8916629
Gene lists read by software from the paper's tables and supplementary files (Rummagene). Names were converted to human gene symbols, whatever the organism studied; row order is not kept.

Column: pone.0265052.s006.docx-0-Factor
Caption: After adjustment, we found 11 variants on 10 genes to be associated with mortality (**S4 Table**)  Variants associated with mortality.C-statistic = 0.721 (95% confidence interval = 0.671–0.768). PC–principal component.(DOCX)  Click here for additional data file
Genes (10): CFH CHRNA7 HLA-DRA ITGB1 MMP2 NAMPT PDE4B PRTN3 STIM1 TGM2

Column: pone.0265052.s005.docx-0-OR
Caption: and reduction, we found 68 variants in 54 genes to be associated with sepsis (**S3 Table**)  Variants associated with Sepsis-3.C-statistic = 0.693 (95%confidence interval = 0.678–0.707) BOLD identify genetic variants associated with both Sepsis-2 and Sepsis-3 sepsis. Factor shows the odds ratios for each of the other components of the analysis. PC–principal component.(DOCX)  Click here for additional data file
Genes (54): ADGRE2 ANGPT2 BCKDK BPI CD274 CD4 CHRNA7 CX3CR1 CXCL12 DPP4 F2R F5 FAS FLT1 GZMK HMGB1 HPSE ICAM1 IGF1 IL12RB1 IL2RA IL32 IRGM LTA LTF MDM2 MLKL MMP1 NFKB1 NINJ1 NTN1 PBX3 PCSK9 PDE4A PDE4B PLG PPARA PRL PROCR PYGM SCN1A SDC1 SERPINA12 SPOCK1 SUFU TEK TFF1 TGM2 TIMP2 TJP1 TLR5 TRB VWF ZBTB7C

Column: pone.0265052.s004.docx-0-Factor
Caption: model, we found 95 variants on 72 genes were independently associated with Sepsis-2 sepsis (**S2 Table**)  Variants associated with Sepsis-2.C-statistic = 0.684 (95%confidence interval = 0.672–0.696) BOLD identify genetic variants associated with both Sepsis-2 and Sepsis-3 sepsis. Factor shows the odds ratios for each of the other components of the analysis. PC–principal component.(DOCX)  Click here for additional data file
Genes (75): ADAMTS13 ADGRE2 AGER AGRN ALB AMPD1 ANGPT2 ATF3 BCL2L11 CAV1 CD22 CD276 CD86 CHGA CX3CR1 CXCL12 EDN1 F2R FAS FLT1 GAS6 GHR GLP1R GSN GZMK HSPA4 IGF1 IL12RB1 IL32 ITGA4 ITGAX LTF LY96 MAPK14 MARCO MDM2 MLKL MYLK NAMPT NFKB1 NR1I2 NTN1 PAPPA PBX3 PCSK9 PDE4B PDE7A PGF PLAT PLAUR PLG PPARA PPARG PRL PROCR PYGM SCN1A SDC1 SELP SERPINA1 SPOCK1 SST TEK TF TFPI TGFB1 TGM2 TIMP2 TJP1 TNFRSF14 TNFSF4 TRAF6 TRB VCAM1 VWF
